Paper: PMC7226180
Gene lists read by software from the paper's tables and supplementary files (Rummagene). Names were converted to human gene symbols, whatever the organism studied; row order is not kept.

Column: CAS-111-1761.nxml--Protein_kinase
Caption: of SPH3643, this compound was tested with a panel of enzymes in parallel with LY28352**1**  Protein kinase profilingCDK4CDK6CDK9CDK5CDK2CDK1CDK3CDK7PKCaFLT3GSK3βJNK3P70S6KJNK2TRK‐ACHK1PDGFRbAMPKa1FLT4CHK2AURAAURBFLT1EGFRKDRPDGFRaAKT1ERK1MAPKAPK2BRAFCRAFFGFR1
Genes (25): CDK4, RAF1, CHEK2, CDK2, CDK6, AKT1, CHEK1, PRKAA1, CDK5, MAPK3, FLT3, CDK1, MAPK9, EGFR, BRAF, FLT4, FLT1, CDK3, FGFR1, AURKA, KDR, CDK9, MAPK10, CDK7, MAPKAPK2
